Paper: PMC11557945
Gene lists read by software from the paper's tables and supplementary files (Rummagene). Names were converted to human gene symbols, whatever the organism studied; row order is not kept.

Column: 42003_2024_7202_MOESM1_ESM.pdf-5-SENP3
Genes (18): ACLY ANK2 ARIH2 CHD1 CNOT7 DOCK4 FSCN1 FUS IDH3G KYNU MTA2 MYO6 NKRF PKP3 PLRG1 PSME3 TPM3 URGCP

Column: 42003_2024_7202_MOESM3_ESM.xlsx-Suppl_Table5-Supplementary_Table_5
Genes (36): ACLY ANK2 ARIH2 CHD1 CNOT7 CRIP1 DOCK4 EHMT1 FSCN1 FUS GCDH HMGB1 IDH3G KDM2A KYNU LARP4 LRP5 MAZ MED12 MTA2 MYO6 MZT2B NKRF PARP1 PDCD4 PKP3 PLRG1 PSME3 SCYL2 SENP3 TAP1 TNPO2 TPM3 TRAP1 URGCP XIAP
